Paper: PMC10905529
Gene lists read by software from the paper's tables and supplementary files (Rummagene). Names were converted to human gene symbols, whatever the organism studied; row order is not kept.

Column: SRT-30-e13641-s006.xlsx-Table_S4-Unnamed_1
Genes (22): CHP1 DOCK3 GMPPB HLA-DQA1 HLA-DQA2 HLA-DQB1 HLA-DRB1 HYAL3 INKA1 LRPPRC MST1R NAA80 NCAM1 NUDT18 PBX2 PRRT1 RBM6 RNF123 TMOD2 TMOD3 TRAIP UBA7

Column: SRT-30-e13641-s001.xlsx-TableS6-Unnamed_4
Genes (69): ABCF1 AGER AGPAT1 AMBRA1 APOM ATF6B C4B C6orf136 C6orf15 C6orf47 CDSN CFB CHRM4 CSNK2B CTSW DAXX DDR1 DDX39B EFEMP2 EHMT2 EIF1AD FKBPL FLOT1 GPANK1 HLA-B HLA-C HLA-DMA HLA-DOB HLA-DQA1 HLA-DQA2 HLA-DQB1 HLA-DQB2 HLA-DRA HLA-DRB1 HSPA1B IER3 INTS3 KPLCE LCE2A LCE3A LCE3C LCE3D LCE4A LST1 LY6G6F MICA MICB MPIG6B MSH5 NCR3 NOTCH4 POU5F1 PSMB9 PSORS1C1 PSORS1C2 RNF145 RNF5 RPS18 SKIC2 SLC44A4 SNX32 SPATA2 TNF TNXB TOPORS TRIM10 TRIM15 TYK2 ZSCAN9

Column: SRT-30-e13641-s003.xlsx-TableS7-Table_S7_Identification_of_eQTLs_Level
Genes (21): CHP1 DOCK3 GMPPB HLA-DQA1 HLA-DQA2 HLA-DQB1 HLA-DRB1 HYAL3 LRPPRC MST1R NAA80 NCAM1 NUDT18 PBX2 PRRT1 RBM6 RNF123 TMOD2 TMOD3 TRAIP UBA7

Column: SRT-30-e13641-s002.xlsx-TableS8-Table_S8_Exploration_of_hub_proteins_by_twelve_different_algorithms_of_Cytohubba_in_Cytoscape
Genes (10): GMPPB HLA-DQA1 HLA-DQA2 HLA-DQB1 HLA-DRB1 RNF123 TMOD2 TMOD3 TRAIP UBA7
